Gene lists read by software from the paper's tables and supplementary files (Rummagene). Names were converted to human gene symbols, whatever the organism studied; row order is not kept.

Genes (35): HSPD1 CCNE1 PRC1 HSPA9 MNAT1 KIF20B TRIM21 KPNB1 RPLP2 TBC1D4 HNRNPK HSPA8 NUCLEOLIN THRAP3 CKS1B KPNA2 CCDC124 TUT7 CDK2 ERH HSPA5 GFPT1 TUBB PCMT1 RBL1 ANKRD17 RAB11FIP2 CKS2 PPIB HSPA1B SAMHD1 TK1 BCLAF1 DDX5 AGL
Column: media-4.xlsx-Tab1-Unnamed_0

Genes (18): CKS2 PRC1 KPNA2 ANKRD17 TUBB SAMHD1 RBL1 MNAT1 KPNB1 TUT7 KIF20B CCNE1 NUCLEOLIN CDK2 CKS1B HSPA9 TK1 HSPD1
Column: media-4.xlsx-Tab2-Unnamed_0

Genes (73): ANKRD17 PRPF8 SDHB HNRNPK SMU1 POLDIP3 TRIM21 PGAM5 THRAP3 PPIB RBM22 CCP110 NUCLEOLIN DHX9 NPM1 BCLAF1 DDX17 TICRR NUP35 RAB11FIP2 SNRPD3 RPS14 HSPA5 KIF20B KPNA2 TUBB ERH HNRNPU RBMX TUBA1A TXN RPSA HSPA8 ELP5 CDKN1A KPNB1 PUF60 ELP4 PNN DDX5 CKS2 PCMT1 RBL2 ERGIC1 RPS5 HNRNPA1 MNAT1 PCM1 PCBP1 TUT7 RBL1 HNRNPH1 NUP98 ATAD3A PRPF19 DDX3X TK1 PRC1 EIF1AY HNRNPA2B1 SRSF3 CCDC124 SRP9 DNAJA1 CHERP HSPA9 SAMHD1 PRDX1 HSPA1B CKS1B CDK2 CCNE1 SNRNP200
Column: media-4.xlsx-Tab3-Unnamed_0

Genes (27): TUBA1A TUT7 ATAD3A ANKRD17 CKS1B CKS2 CCNE1 NPM1 TK1 TICRR PRC1 MNAT1 KIF20B RBL1 ELP5 NUP35 CDKN1A PCM1 SAMHD1 KPNA2 RAB11FIP2 KPNB1 NUP98 CDK2 RBL2 ELP4 CCP110
Column: media-4.xlsx-Tab4-Unnamed_0

Paper: PMC10827202
